Paper: PMC12659454
Source: Rummagene, which extracts columns of genes from supplementary tables. Genes are given as human symbols even where the study used another organism, and not in the table's order.

Column: jin-2025-0017-0001-548548.nxml-Table_1-Donor
Genes (9): SLC10A4, SLC10A7, HDAC8, HDAC9, HDAC6, HDAC3, HDAC5, HDAC2, HDAC4

Column: jin-2025-0017-0001-548548.nxml-Table_2-Target
Genes (16): NCAM1, CEACAM8, CD14, KLRB1, CD38, TIGIT, PTPRC, B3GAT1, ITGB2, CD19, CD69, FCGR1A, CD4, CD27, KLRG1, CD8A
